Paper: PMC9746036
Source: Rummagene, which extracts columns of genes from supplementary tables. Genes are given as human symbols even where the study used another organism, and not in the table's order.

Column: CAS-113-4181-s001.docx-0-Primary_antibodies
Caption: experimental scores of all tissues. Antibodies used in this section are listed in Table **S1**  Figure S1. The transfection efficiencies of shEIF3B in both malignant melanoma cells A375 and SK‐MEL‐28 were evaluated through observing the fluorescence inside cells (A), qRT‐PCR detection (B), and Western blot analysis (C) Figure S2. A375 and MUM‐2B cell proliferation (A) and migration (B) were assessed after overexpressing EIF3B Figure S3. A, The expression of PTGS2 in 26 normal and 164 tumor tissues was detected by immunohistochemistry (IHC) analysis. B, The protein levels of PTGS2 in human epidermal melanocytes HEMa and four malignant melanoma cells were detected by Western blotting Figure S4. The transfection efficiencies of EIF3B, shPTGS2, and EIF3B+ shPTGS2 in A375 cells were evaluated through observing the fluorescence inside cells (A), qRT‐PCR detection (B), and Western blot analysis (C) Figure S5. A, B, The mRNA (A) and protein (B) levels of EIF3B and PTGS2 in MUM‐2B cells were evaluated after transfecting EIF3B, shPTGS2, and EIF3B + shPTGS2 lentiviruses. C, Celigo cell‐counting assay was employed to show the effects of EIF3B, shPTGS2, and EIF3B + shPTGS2 lentiviruses on MUM‐2B cell proliferation. D, The migration levels of MUM‐2B cells were detected in EIF3B, shPTGS2, and EIF3B + shPTGS2 groups by transwell assay. E, Celigo cell‐counting assay was employed to show the changes in A375 cell proliferation after transfecting shEIF3B, PTGS2, and shEIF3B + PTGS2 lentiviruses. F, The migration abilities of A375 cells were detected in shEIF3B, PTGS2, and shEIF3B + PTGS2 groups by transwell assay Table S1. Antibodies used in Western blotting and immunohistochemistry (IHC) Table S2. Primers used in qRT‐PCR Table S3. Expression patterns of EIF3B in malignant melanoma tissues and normal tissues revealed in immunohistochemistry analysis Table S4. Relationship between EIF3B expression and lymphatic metastasis and pathological stage in patients with malignant melanoma  Click here for additional data file
Genes (10): PIK3CA, MAPK9, CXCR4, PTGS2, EIF3B, GAPDH, PCNA, MDM2, SOX2, CDK6

Column: CAS-113-4181-s001.docx-2-Gene
Genes (21): AKT2, CXCR4, PIK3C2A, SOX2, TNFRSF19, GDF15, PCNA, IDH1, TGFA, EIF3B, AKT3, PIK3R2, TGFBR2, PTGS2, IL1R2, GAPDH, DDIT4, GAB1, E2F2, ARAF, IL1R1
